Gene lists read by software from the paper's tables and supplementary files (Rummagene). Names were converted to human gene symbols, whatever the organism studied; row order is not kept.

Genes (14): ADH1B, FABP4, GLI1, RARA, NR1H3, NR1I3, ESR1, CYP27B1, RARB, ADH1A, ADH1C, NR1H4, ESR2, NR1H2
Column: main.nxml-Table_3-Target_name

Genes (13): TOP2A, SHBG, RXRA, MTNR1A, RORA, G6PD, TRPV1, NAAA, SHH, HSD11B2, GLI2, FGF1, RARG
Column: main.nxml-Table_3-Target_name_1

Genes (96): LPAR2, LPAR5, KDM5C, EPHA4, CD4, RORB, FDPS, ADH7, EPHA8, GLI2, CDC45, EPHA2, SHBG, S1PR5, RORC, NR1I3, NR1H2, HSD11B2, FAAH, LPAR6, RARG, ADH1B, G6PD, NR1H4, ESR1, RXRB, EPHA1, FABP4, LPAR3, EPHA6, EPHB1, KDM2A, NOD1, ADH1C, TOP2A, FNTB, TRPV1, SPHK1, PHF8, APEX1, AMD1, EPHA5, POLK, GBA2, SLC10A1, TERT, GLI1, GGPS1, ESR2, EBP, MTNR1A, NAAA, CDC25B, MPEG1, KDM4C, ADH1A, SHH, GPR18, ABCC4, SPHK2, MCAT, RXRA, GSTK1, RORA, FNTA, GPR34, EPHB2, FGF1, LPAR1, OXER1, KDM4E, KDM7A, PTAFR, MTNR1B, P2RY10, POLH, VDR, EPHA7, SLC10A2, KDM5A, EPHB6, FOLH1, LPAR4, ENPP2, TLR2, RXRG, EPHB3, IL2, NR1H3, KDM4A, RARA, HAO1, CCN6, RARB, CYP21A2, BHMT
Column: mmc1.xlsx-Sheet1-Table_S1_The_profiling_of_targets_in_this_study

Genes (380): NR1H4, PPARG, SAE1, GABRA1, FGF1, SLC22A12, CTSL, HTR6, ESR1, APH1B, ACLY, TK1, ITK, PABPC1, SNCA, CHRM1, PARP10, ADK, PDE4D, RXRG, RARB, OPRL1, PTGES2, THRB, AKR1C3, ADH1A, CDC25B, GPBAR1, EPAS1, ADORA3, IL6ST, DAO, PTGER1, PRKCB, CCNB1, DPP4, SLC16A1, PYGB, CHRNB2, PREP, CYP51A1, TRPM8, NQO2, PTPN11, PGGT1B, PSENEN, CNR2, GLI2, MIF, PSEN2, ATP4A, GABRA2, LGALS8, DCTPP1, RASGRP1, EDNRA, P2RX3, BRS3, PTGES, MAPK10, SIRT2, KDM4C, CHRNA7, LSS, ACE, SMO, GLI1, PTGDR2, ESR2, PNP, SLC6A3, ALOX5AP, NR1H2, CYP19A1, FABP3, MAOB, HEXA, PRKCH, AURKA, CES2, DHODH, SLC6A4, RAF1, AR, OPRM1, PYGM, CA12, SHH, RPS6KB1, IL6, MALT1, BCHE, CYP11B2, CASP8, ICMT, CYP17A1, ADAMTS5, PDE2A, PARP1, NAAA, RARG, FABP5, CYP2A6, HTR2A, SLC6A2, CHEK1, CASP3, GABRA3, PPARA, NOS3, HTR2C, FABP4, SERPINA6, PER2, GABRA4, NPY2R, PTGS2, HEXB, SHBG, NPC1L1, PRKCG, CTSD, DHCR7, F2R, BACE1, ADRA2A, CDC7, DNM1, SLC6A11, KMO, SCN9A, NR1I2, DUSP1, GABRG2, MTNR1B, GRM4, SRD5A1, PARP2, CDC25A, NOS2, PGR, AGTR1, TTL, TYR, RBP4, CA5A, ADH1C, TYMS, ACP1, ADRA2C, CASP2, NCSTN, LGALS4, CTSS, MAPK8, ADRA1A, STS, TGFBR1, MAPK1, HSP90AA1, MTNR1A, GABRB3, HLCS, CHRM4, TYK2, KCNH2, AHR, SQLE, C5AR1, FGFR2, MPI, NOTUM, PDE5A, JAK1, GSTP1, PLA2G1B, IMPDH2, GLUL, SCD, PLA2G10, ALDH1A1, RXRB, CD81, MAPT, GPR119, S1PR2, NR3C2, FLT3, HSD11B2, MMP12, CASP1, GABRR1, ADORA1, DRD3, UGT2B7, KDR, CHRNB4, CHRNA3, HTR2B, DBH, PTPRC, SLC6A1, MAP2K1, PRCP, SIGMAR1, OXTR, GABBR1, PDE10A, CA1, IGF1R, GBA1, AKR1A1, CYP2C9, HDAC3, IDH1, EGFR, SLC10A2, FFAR1, PIM2, ALOX5, GSK3B, GCK, DRD2, CISD1, EGLN1, VDR, SRD5A2, SLC6A13, HSD17B2, MAOA, TOP2A, NAMPT, PDE3A, CCR1, FUCA1, HCAR2, CHRM2, KCNA5, FNTA, ADH4, CCR9, MET, HDAC1, PDE7A, KCNA3, P2RX7, LGALS3, MDM2, SRC, HIF1A, HTR1B, VEGFA, PPARD, PTPRF, CASP7, PRKCE, GRM5, RNPEP, CHRM3, RORB, PIM1, POLA1, SLC5A7, BRD2, ADORA2A, CDA, PTPN6, AVPR1A, FYN, NR1I3, ABCC9, CCNB3, POLB, ADRA2B, NR3C1, FAAH, ACHE, CES1, PSEN1, PYGL, FDFT1, GCGR, CDK2, NR1H3, FABP1, HSD17B3, GRIN2B, APH1A, FABP2, AKR1B10, MAPK3, CPT1A, ATP4B, CA4, HMGCR, CSNK1E, LCK, TTR, FAP, GSTM2, GRM2, GLRA1, FASN, SLC22A6, TLR9, GABBR2, FNTB, JAK3, HRH3, CSNK1D, HPSE, CA2, TERT, MPO, CNR1, CA13, EPHX2, AOC3, CYP2C19, G6PD, RORC, ADRA1D, BRD4, PRKCD, UBA2, HSD11B1, CACNA2D1, DRD1, NPY5R, ADH1B, RARA, MAPK14, CDC25C, TBXA2R, GABRA5, CA7, TYMP, AKR1B1, GABRB2, PTPN1, CYP2D6, PDE3B, TRPV1, MCL1, SLC6A9, CXCR3, CETP, PTGS1, MAP3K11, APP, PIM3, ACACB, CCNB2, CYP11B1, CYP3A4, ADA, KAT2B, TRPA1, PTGIR, CHRNA4, FGF2, PIK3CA, TGM2, PTPN2, ELANE, JAK2, RORA, SREBF2, PTGER2, EPHX1, CTSK, TAAR1, CASP6, CA9, BRD3, CHRM5, CDK1, IDO1, HDAC6, RXRA
Column: mmc1.xlsx-Sheet1-Unnamed_1

Genes (27): NR1H3, VDR, SHBG, NAAA, RARB, ADH1C, FGF1, FABP4, SHH, TRPV1, ESR1, HSD11B2, TOP2A, GLI2, ESR2, NR1H4, ADH1A, NR1I3, MTNR1A, G6PD, RORA, RARA, ADH1B, RARG, GLI1, RXRA, NR1H2
Column: mmc1.xlsx-Sheet1-Unnamed_3

Paper: PMC12523066
